Paper: PMC5389620
Gene lists read by software from the paper's tables and supplementary files (Rummagene). Names were converted to human gene symbols, whatever the organism studied; row order is not kept.

Column: pone.0175186.s008.xlsx-S8_Table_New_12S_COI_seqs-Unnamed_6
Caption: representing 18 species were obtained from fisheries researchers, local fish stores, or bait shops (**S8 Table**)  New 12S, COI sequences this study.(XLSX)  Click here for additional data file
Genes (17): RPS17 FAU RPS24 RPS19 RPS23 RPS29 RPS20 RPS13 RPS26 RPS18 HTR1E RPS16 RPS15 RPS27 RPS25 RPS28 RPS21
